Paper: PMC3769239
Gene lists read by software from the paper's tables and supplementary files (Rummagene). Names were converted to human gene symbols, whatever the organism studied; row order is not kept.

Column: pone.0074293.nxml--Unnamed_2
Caption: BEC-specific were neuronal cell adhesion molecule [25] (NRCAM) and chemokine ligand 1 [26] (CXCL1; **Table 1**)  BEC- or LEC-specific genes in different microarray studiesHirakawa34AUTS2DSG1ITGA4GPR39COL6A3IL13RA2FBLN5BMP1CSF2RBITGB3VWFF2RESM1EFEMP2CD93SPARCLAMC1, LAMB2PECAM1FN 1LAMB1*15F2RL1LGALS8PSMG1CCL5JUPGLRBTHBS1HMMRIL6STJAG1CCL20TGFAFGF12ITGA6MFAP3
Genes (11): CAP2, DKK1, FABP4, GMFG, IFI27, ISG15, MGP, PLA2G4A, PPARG, RNASE1, TAGLN

Column: pone.0074293.nxml--Unnamed_4
Genes (22): ANGPT2, BMP6, CALCRL, CCL2, CCRL2, CD44, CDH2, COL1A2, COL6A1, CXCL12, CXCR4, FLT1, IL4R, ITGA5, ITGB5, LTBP2, PCDH1, PGF, SRGN, TFF3, VCAN, VEGFC

Column: pone.0074293.nxml--Unnamed_5
Genes (36): ADAMTSL3, ADRB1, AK5, C1orf54, CCT5, CD36, COLEC12, EMP3, EPS8, FDFT1, FSTL1, GATA6, GHR, GLIPR1, GRAMD2B, GYPC, HEY1, HOXB2, HSD17B2, ID1, JAM3, LAYN, MCAM, MCTP1, NECTIN3, NID1, NUCLEOLIN, RGS5, SH3BP4, SHISA3, SNAI2, TFPI, TNFSF10, TSPAN3, VAMP8, ZNF207

Column: pone.0074293.nxml--Unnamed_6
Genes (40): ACTA2, ADD3, ADGRL2, APOD, AXL, BASP1, CCNE2, CD200, CDKN1C, CH25H, CHST1, CLU, CRMP1, CXCL8, FAP, IGF2BP3, IL6, ITGA1, ITGA9, KRT7, LIPA, MAF, MEF2C, MLLT11, MMP1, PCSK6, PDLIM3, PFN2, PLAU, RBP1, RGS16, SELENOP, SELP, SERPINE1, SLC26A4, TGFBI, TIMP3, TK1, TPM2, TRIM22

Column: pone.0074293.nxml--Unnamed_7
Genes (33): AUTS2, BMP1, CCL20, CCL5, CD93, COL6A3, CSF2RB, DSG1, EFEMP2, ESM1, F2R, F2RL1, FBLN5, FGF12, GLRB, GPR39, HMMR, IL13RA2, IL6ST, ITGA4, ITGA6, ITGB3, JAG1, JUP, LAMB1, LGALS8, MFAP3, PECAM1, PSMG1, SPARC, TGFA, THBS1, VWF
